Gene lists read by software from the paper's tables and supplementary files (Rummagene). Names were converted to human gene symbols, whatever the organism studied; row order is not kept.

Genes (36): ACTB ACTL6A ANP32B APEX1 BACC1 BRD7 CBX1 CDK7 CHEK1 CUL1 DDB1 DNMT1 DPF2 DPY30 ENY2 EXOSC7 EXOSC9 HELLS KANSL2 MBIP MEAF6 MORF4L1 MTA3 NAP1L1 NASP PCGF1 PCNA RBX1 SIN3A SKP1 TRIM33 UBE2H UBE2N UHRF1 VRK1 YWHAB
Column: 12864_2020_Article_6860.nxml--Symbol; 12864_2020_6860_MOESM4_ESM.xlsx-EpiFactors-Gene_stable_ID; 12864_2020_6860_MOESM4_ESM.xlsx-EpiFactors-Gene_name; 12864_2020_6860_MOESM4_ESM.xlsx-EpiFactors-HGNC_ID; 12864_2020_6860_MOESM4_ESM.xlsx-EpiFactors-Gene_SymbolH
Caption: using the EpiFactors database [14] to infer their roles in epigenetic regulation. In Table **2**  Thirty-six out of the 397 highly concordant orthologous genes with an epigenetic function based on the EpiFactors database. Genes are sorted by decreasing abundanceDNMT1PCNASKP1ENY2DPY30NAP1L1MORF4L1NASPUHRF1PCGF1EXOSC7ACTBBRD7YWHABCHEK1ANP32BCDK7ACTL6ACUL1VRK1MEAF6MTA3EXOSC9RBX1MBIPTRIM33HELLSSIN3ADPF2C17orf49CBX1UBE2NUBE2HKANSL2APEX1DDB1

Genes (386): ACTB ACTL6A ADD1 ADD3 AIMP2 AKTIP ALDH7A1 ANAPC10 ANKRD10 ANP32B AP1M2 APEX1 API5 ARHGAP45 ARL1 ARMC1 ATP1A1 ATP5F1A ATP5F1B ATP5F1C ATP5MC3 ATP5ME ATP5MG ATP6V0B ATP6V1H BACC1 BANF1 BCAS2 BLCAP BRD7 BTBD10 BTF3 BTG4 C2orf76 CALM1 CALM2 CAPRIN1 CBX1 CCDC25 CCDC77 CCNB1 CCNB2 CCNE1 CCNG1 CCT8 CCZ1 CCZ1B CDC45 CDK7 CDK8 CFAP298 CHEK1 CIB1 CKS1B CKS2 CLDN12 CLIC4 CMC2 CNN3 CNOT8 COX4I1 COX5B COX7A2 COX7C CRKL CRLS1 CRY1 CSDE1 CSNK2A2 CTNNA1 CTNND1 CTSC CUL1 DAZL DCAF13 DCLRE1A DDB1 DDX4 DNMT1 DPF2 DPY30 EDF1 EEF1B2 EEF1G EEPD1 EFCAB11 EI24 EIF1 EIF3E EIF4G2 EIF5 ELMO1 ELOC EMC8 ENY2 EPB41L5 ERLEC1 ESCO2 EXOSC7 EXOSC9 FEN1 FERMT2 GABARAPL2 GINS3 GMFB GMNN GNG5 GOLT1B GSKIP GSTM3 GTF2A2 GUCD1 GYG1 H2BK1 HELLS HMGB2 HNRNPDL HPRT1 HSBP1 HSP90AB1 HSP90B1 HSPE1 HSPE1-MOB4 HTATSF1 IAH1 IDH1 IER3IP1 IMMP1L ISCU ITPRID2 KANSL2 KATNA1 LAMP2 LAMTOR2 LAMTOR5 LEF1 LGMN LMAN2 LSM7 LSM8 MAD2L1 MAGOH MANF MAPRE1 MARCHF7 MBIP MCMBP MDH1 MEAF6 MED10 MED20 MED21 MELK METTL21A MKLN1 MMAA MOB4 MORF4L1 MOS MPHOSPH6 MRPL13 MRPS33 MTA3 NAP1L1 NASP NCBP2 NDUFA13 NDUFB1 NDUFB6 NDUFB8 NDUFB9 NGDN NOAZFP NOP10 NPC2 NRG1 NUDT21 NUDT5 NUP35 NUP93 NUSAP1 OAZ1 OCIAD1 ODC1 ORC6 ORMDL1 OSBPL9 OST4 OSTC PCGF1 PCID2 PCNA PIGU PITHD1 PLK3 PLRG1 PNRC2 POLB POLR2F POLR2J POP4 PPHLN1 PPM1A PPP1CB PPP1CC PPP6C PSMA3 PSMA4 PSMB2 PSMB7 PSMD6 PSMG1 PTPN2 RAB10 RAB2A RAB5IF RACK1 RAD21 RAD51C RAN RANBP9 RBM17 RBM8A RBMX2 RBX1 RDH10 REXO2 RHOT1 RNF111 RPA1 RPA3 RPL10 RPL10A RPL11 RPL12 RPL13 RPL13A RPL15 RPL18 RPL18A RPL19 RPL21 RPL22 RPL22L1 RPL23A RPL24 RPL26 RPL26L1 RPL27 RPL28 RPL29 RPL30 RPL31 RPL34 RPL36 RPL37 RPL39 RPL4 RPL41 RPL6 RPL8 RPLP0 RPLP1 RPLP2 RPS10 RPS11 RPS12 RPS13 RPS14 RPS15 RPS16 RPS17 RPS18 RPS19 RPS21 RPS23 RPS24 RPS28 RPS3A RPS4X RPS5 RPS6 RPS7 RPS8 RPSA RRM2 RTRAF SAE1 SASS6 SAV1 SEC61B SEC61G SELENOK SEPTIN2 SF3A3 SF3B6 SH3GLB1 SIAH1 SIN3A SIVA1 SKP1 SKP2 SLBP SLC25A3 SLC25A5 SMAD2 SMC4 SMIM13 SNRPD1 SNRPD3 SNRPE SNRPG SNU13 SNX2 SNX3 SNX5 SOD1 SPCS2 SRP14 SRP9 SSR3 STK24 STRAP SUB1 SUMO1 SUMO2 SUPV3L1 SVOPL TARDBP TBCA TBCB TBPL1 TENT2 TENT5C TFG THOC3 THOC7 TIMM17A TIMM21 TIMM9 TM2D1 TMBIM6 TMCC1 TMEM126A TMEM14A TMEM50A TMEM59 TPM1 TPX2 TRAPPC1 TRIM33 TRIM36 TSG101 TSN TWF1 TXNDC5 TYMS UBA3 UBA52 UBB UBE2G1 UBE2H UBE2L3 UBE2N UBE2Q2 UCHL3 UHRF1 UQCRQ USP1 USP25 VAMP3 VRK1 WDFY1 WDR1 WDR20 WDR75 WEE2 WTAP YWHAB YWHAQ ZAR1L ZC3H15 ZC3H7A ZFYVE21 ZNF207 ZNHIT3
Column: 12864_2020_6860_MOESM4_ESM.xlsx-397_Orthologous-GeneID
Caption: genes that are high-confidence orthologs between the two organisms and appeared in the top **3**  Additional file 4: Supplementary file 3. List of 397 highly concordant and high-confident orthologous genes between human and zebrafish oocytes and the functional and systems biology analysis results for theses 397 genes. Ingenuity Pathway Analysis (IPA) results show the list of significant canonical pathways, biological/toxicological functions, upstream regulators, regulator effects and gene interaction networks. EpiFactors database analysis identifies the genes among the 397 that have been shown to be involved in epigenetic regulation along with their targets

Genes (394): ACTB ACTL6A ADD1 ADD3 AIMP2 AKTIP ALDH7A1 ANAPC10 ANKRD10 ANP32B AP1M2 APEX1 API5 ARHGAP45 ARL1 ARMC1 ATP1A1 ATP5F1A ATP5F1B ATP5F1C ATP5MC3 ATP5ME ATP5MG ATP6V0B ATP6V1H BACC1 BANF1 BCAS2 BLCAP BRD7 BTBD10 BTF3 BTG4 C2orf76 CALM1 CALM2 CAPRIN1 CBX1 CCDC25 CCDC77 CCNB1 CCNB2 CCNE1 CCNG1 CCT8 CCZ1 CCZ1B CDC45 CDK7 CDK8 CFAP298 CHEK1 CIB1 CKS1B CKS2 CLDN12 CLIC4 CMC2 CNN3 CNOT8 COX4I1 COX5B COX7A2 COX7C CRKL CRLS1 CRY1 CSDE1 CSNK2A2 CTNNA1 CTNND1 CTSC CUL1 DAZL DCAF13 DCLRE1A DDB1 DDX4 DNMT1 DPF2 DPY30 EDF1 EEF1B2 EEF1G EEPD1 EFCAB11 EI24 EIF1 EIF3E EIF4G2 EIF5 ELMO1 ELOC EMC8 ENY2 EPB41L5 ERLEC1 ESCO2 EXOSC7 EXOSC9 FEN1 FERMT2 GABARAPL2 GINS3 GMFB GMNN GNG5 GOLT1B GSKIP GSTM3 GTF2A2 GUCD1 GYG1 HELLS HMGB2 HNRNPDL HPRT1 HSBP1 HSP90AB1 HSP90B1 HSPE1 HSPE1-MOB4 HTATSF1 IAH1 IDH1 IER3IP1 IMMP1L ISCU ITPRID2 KANSL2 KATNA1 LAMP2 LAMTOR2 LAMTOR5 LEF1 LGMN LMAN2 LSM7 LSM8 MAD2L1 MAGOH MANF MAPRE1 MBIP MCMBP MDH1 MEAF6 MED10 MED20 MED21 MELK METTL21A MKLN1 MMAA MOB4 MORF4L1 MOS MPHOSPH6 MRPL13 MRPS33 MT-ATP6 MT-CO1 MT-CO2 MT-CO3 MT-CYB MT-ND1 MT-ND2 MT-ND3 MT-ND4 MT-ND5 MT-ND6 MTA3 NAP1L1 NASP NCBP2 NDUFA13 NDUFB1 NDUFB6 NDUFB8 NDUFB9 NGDN NOAZFP NOP10 NPC2 NRG1 NUDT21 NUDT5 NUP35 NUP93 NUSAP1 OAZ1 OCIAD1 ODC1 ORC6 ORMDL1 OSBPL9 OST4 OSTC PCGF1 PCID2 PCNA PIGU PITHD1 PLK3 PLRG1 PNRC2 POLB POLR2F POLR2J POP4 PPHLN1 PPM1A PPP1CB PPP1CC PPP6C PSMA3 PSMA4 PSMB2 PSMB7 PSMD6 PSMG1 PTPN2 RAB10 RAB2A RAB5IF RACK1 RAD21 RAD51C RAN RANBP9 RBM17 RBM8A RBMX2 RBX1 RDH10 REXO2 RHOT1 RNF111 RPA1 RPA3 RPL10 RPL10A RPL11 RPL12 RPL13 RPL13A RPL15 RPL18 RPL18A RPL19 RPL21 RPL22 RPL22L1 RPL23A RPL24 RPL26 RPL26L1 RPL27 RPL28 RPL29 RPL30 RPL31 RPL34 RPL36 RPL37 RPL39 RPL4 RPL41 RPL6 RPL8 RPLP0 RPLP1 RPLP2 RPS10 RPS11 RPS12 RPS13 RPS14 RPS15 RPS16 RPS17 RPS18 RPS19 RPS21 RPS23 RPS24 RPS28 RPS3A RPS4X RPS5 RPS6 RPS7 RPS8 RPSA RRM2 RTRAF SAE1 SASS6 SAV1 SEC61B SEC61G SELENOK SF3A3 SF3B6 SH3GLB1 SIAH1 SIN3A SIVA1 SKP1 SKP2 SLBP SLC25A3 SLC25A5 SMAD2 SMC4 SMIM13 SNRPD1 SNRPD3 SNRPE SNRPG SNU13 SNX2 SNX3 SNX5 SOD1 SPCS2 SRP14 SRP9 SSR3 STK24 STRAP SUB1 SUMO1 SUMO2 SUPV3L1 SVOPL TARDBP TBCA TBCB TBPL1 TENT2 TENT5C TFG THOC3 THOC7 TIMM17A TIMM21 TIMM9 TM2D1 TMBIM6 TMCC1 TMEM126A TMEM14A TMEM50A TMEM59 TPM1 TPX2 TRAPPC1 TRIM33 TRIM36 TSG101 TSN TWF1 TXNDC5 TYMS UBA3 UBA52 UBB UBE2G1 UBE2H UBE2L3 UBE2N UBE2Q2 UCHL3 UHRF1 UQCRQ USP1 USP25 VAMP3 VRK1 WDFY1 WDR1 WDR20 WDR75 WEE2 WTAP YWHAB YWHAQ ZAR1L ZC3H15 ZC3H7A ZFYVE21 ZNF207 ZNHIT3
Column: 12864_2020_6860_MOESM4_ESM.xlsx-397_Orthologous-GeneSymbol

Genes (229): ABCC8 ACTL6A ADD2 AIF1 AIFM1 AKT3 ALKBH1 ALKBH5 ANGPT2 ANXA7 APBB1 APBB3 APP AREG ATM ATP7B ATR BFAR BRCA1 BRD1 C1QBP CAND1 CBX4 CCND1 CCNE1 CD247 CD28 CDC23 CDC27 CDCA4 CDCA7L CDK2 CDK3 CDKN1A CDKN2A CHEK1 CIRBP CKS1B CLCN5 CLDN7 CLIP1 CNBP COL1A1 COPS5 COX10 CPT1C CSN2 CST5 CUL1 CUL3 CUL4B DAP3 DOT1L DRAM1 DRAP1 E2F1 E2F2 E2F3 E2F4 E2F6 E2F7 E2F8 EGFR EIF2B2 EIF3A EIF4E ELAVL1 EP400 EPO ERBB2 ERG FLI1 FN1 FOLR1 FOS FOXM1 FOXO3 FZR1 GADD45G GAST GEMIN7 GHRHR GNRH2 GSTT1 GTF2B H2AX H2BC21 HELLS HGF HK2 HMGN5 HNF4A HRAS HSF1 HSF2 HSP90B1 HTT IFRD1 IFT57 IGF1R IGF2 IL15 IL3 INSR IRF4 KCNJ11 KDM5A KDM5B KLF3 KLHL42 KLK4 KRAS LETM1 LIF LONP1 LRAT LRPPRC MALSU1 MAPT MAX MBD2 MCPH1 MCU MED1 MLF1 MMP12 MMP3 MNAT1 MPG MRPL12 MRPL14 MTA1 MTOR MUC16 MXD4 MXI1 MYC MYCN NEIL2 NELFB NF1 NFE2L2 NFKBIA NFYB NFYC NOBOX NOC3L NR4A3 NRF1 NSUN3 OAZ1 ONECUT1 PAPOLA PDE1A PDIA6 PITX2 PLN PLPP3 PNKP POLG POU6F1 PRPH PSEN1 PSEN2 PSMD9 PTEN PTGER2 PTPRM PTTG1 RABL6 RB1 RBL1 RBL2 RCC1 RDH5 RFX4 RICTOR RNASEL RPS6KB1 RRP1B RYR1 SAC3D1 SCO2 SEPTIN5 SETX SIN3B SIRT3 SKP2 SLC13A1 SLC29A1 SLC31A1 SMARCE1 SMURF1 SNCAIP SOD1 SPZ1 STAT3 STOX1 SURF1 SUZ12 SYVN1 TAF1 TARDBP TASP1 TBP TBX2 TCF3 TCF4 TCOF1 TFAP2A TFAP4 THOC5 TIA1 TLX1 TP53 TP63 TRAP1 TRRAP TTC7A UBA3 VHL WT1 XBP1 YY1 ZAP70 ZBED1 ZFHX3 ZYG11A ZYG11B
Column: 12864_2020_6860_MOESM4_ESM.xlsx-Upstream_Regulators-Upstream_Regulator

Genes (2353): AARD AATF ABAT ABCB4 ABCC4 ABCE1 ABCF2 ABHD17C ABHD18 ABHD3 ABHD5 ABI2 ABI3BP ABITRAM ABRAXAS1 ABRAXAS2 ABTB2 ACAD11 ACADVL ACAT1 ACBD3 ACCSL ACD ACLY ACOT1 ACOT13 ACOT2 ACOT9 ACOX3 ACP1 ACSL3 ACSS2 ACTR2 ACTR3B ACVR1 ADAM8 ADAMTS17 ADAR ADD1 ADD2 ADD3 ADGB ADGRG6 ADGRL2 ADIPOR1 ADK ADNP ADO ADPGK ADPRS ADRM1 ADSL AEBP2 AFDN AFG2B AFTPH AGFG1 AGK AGPAT3 AGTPBP1 AHCY AIMP2 AK4 AK5 AKIP1 AKIRIN2 AKR1B1 AKR1C3 AKR7A2 AKT2 ALDH1A2 ALDH2 ALDH3A2 ALDH7A1 ALDH8A1 ALG2 ALG3 ALG9 ALKBH1 ALKBH2 ALKBH5 ALKBH7 ALMS1 ALOX15 ALS2 AMD1 AMOT AMPD3 ANAPC1 ANAPC10 ANAPC2 ANAPC5 ANKRA2 ANKRD37 ANKRD40 ANKRD46 ANKRD52 ANLN ANO10 ANO6 ANXA11 ANXA7 AP3B1 AP3M2 APEX1 APEX2 APOC1 APOO APPBP2 ARCN1 AREL1 ARF4 ARF5 ARFGEF1 ARGLU1 ARHGAP12 ARHGAP15 ARHGAP17 ARHGAP18 ARHGAP26 ARHGAP45 ARHGEF16 ARHGEF3 ARHGEF7 ARL3 ARL6IP6 ARL8B ARMC2 ARMC8 ARMC9 ARMH3 ARPC4 ARPC5L ARPIN ARPP19 ARRDC2 ASAH1 ASAH2B ASAP1 ASAP2 ASCC3 ASF1A ASF1B ASMT ASNSD1 ASPH ASXL1 ASZ1 ATF2 ATF7-NPFF ATF7IP2 ATG5 ATL2 ATP11C ATP1A1 ATP2A2 ATP2B1 ATP5F1A ATP5F1B ATP5MC2 ATP5MC3 ATP5MF ATP5MG ATP5MJ ATP5PB ATP6AP2 ATP6V0B ATP6V1C1 ATP6V1C2 ATP6V1F ATP7B ATRAID ATRNL1 ATXN7 AUH AUNIP B3GAT3 B4GALT3 B4GALT4 B9D1 BAALC BACC1 BACH1 BAIAP2 BAIAP2L1 BANF1 BANP BARD1 BATF3 BBIP1 BBS2 BBS9 BCAP31 BCAT2 BCKDHB BCL10 BCL2L10 BCL2L12 BCL7A BCLAF3 BDH2 BEND5 BET1L BICC1 BIN3 BIRC2 BIRC6 BLCAP BLM BLTP3B BMAL1 BMI1 BMP2K BMP6 BNIP1 BNIP3L BOD1L1 BOP1 BORA BPNT1 BRAF BRAT1 BRD1 BRD2 BRD3OS BRI3 BRINP1 BRK1 BRME1 BRWD1 BSCL2 BTF3 BTG1 BTRC BUB1B BUB3 BUD31 C10orf120 C11orf58 C11orf98 C12orf75 C17orf75 C19orf44 C1D C1GALT1C1 C1orf146 C1orf210 C1orf226 C1orf56 C20orf96 C2CD5 C2orf15 C2orf76 C3orf38 C4orf33 C5orf22 C5orf34 C5orf58 C6orf136 C9orf40 C9orf78 CA12 CACHD1 CACNA2D1 CACTIN CADM1 CALM2 CALML4 CAMK2A CAMK2G CAMKMT CAMLG CAMSAP1 CAND2 CAPN10 CAPN13 CAPN2 CAPN7 CAPZA1 CARMIL1 CASP6 CASP8AP2 CAST CASTOR1 CATSPERB CBFB CBLB CBLL1 CBR4 CBX1 CBX3 CBY1 CCDC22 CCDC25 CCDC28A CCDC50 CCDC59 CCDC6 CCDC60 CCDC77 CCDC88A CCDC97 CCK CCNDBP1 CCNL1 CCNP CCNYL1 CCR3 CCSAP CCT8 CCZ1 CCZ1B CD36 CD47 CD55 CD83 CD99 CDC123 CDC26 CDC34 CDC37L1 CDC42BPA CDC45 CDC50A CDH17 CDIPT CDK1 CDK15 CDK7 CDPF1 CDR2 CDYL CENPA CENPP CENPQ CENPU CENPV CENPW CEP112 CEP120 CEP126 CEP128 CEP15 CEP152 CEP170 CEP41 CEP43 CEP44 CEP95 CETN3 CFAP298 CFAP58 CFAP77 CFAP96 CFAP97 CFDP1 CFL1 CFL2 CFTR CHAMP1 CHCHD1 CHCHD7 CHD4 CHD7 CHERP CHFR CHKB CHMP1B CHP2 CHPT1 CHRNA7 CHST15 CHUK CIAO2B CIAPIN1 CIB1 CISD2 CKAP2 CKMT2 CKS2 CLDN12 CLK3 CLMB CLNS1A CLOCK CLP1 CLPTM1 CLPTM1L CLPX CLSTN2 CLTC CLTRN CMAS CMC1 CMKLR2 CMTM4 CMTR2 CNBP CNN1 CNNM2 CNOT10 CNOT11 CNOT2 CNOT4 CNOT6 CNOT6L CNOT8 CNRIP1 CNTNAP2 COA5 COBLL1 COCH COMMD1 COMMD10 COP1 COPB1 COPRS COPS3 COPS4 COPS5 COPS6 COPS8 COPS9 COQ8A COQ9 COX10 COX4I1 COX4I2 COX5B COX6A1 COX6C COX7A2 COX7A2L COX7B COXFA4 CPA1 CPAP CPED1 CPSF3 CR2 CRABP1 CREB1 CREB3L2 CREB5 CREBZF CREM CRISPLD1 CRK CRKL CRLF3 CRMP1 CRY1 CRYZ CS CSGALNACT2 CSNK1A1 CSNK1D CSNK1G1 CSTF2 CTNNA3 CTNNB1 CTNNBIP1 CTNND1 CTPS1 CTRB2 CTSC CTSV CTSZ CTTN CUEDC1 CUL1 CUTA CWC15 CWF19L2 CYB561A3 CYB5A CYLD CYP24A1 CYP26A1 CYSTM1 DACH1 DAP3 DAPK1 DCAF13 DCAF7 DCK DCLRE1A DCT DCTN3 DCTPP1 DCUN1D4 DCUN1D5 DDIAS DDX17 DDX19A DDX24 DDX28 DDX3X DDX3Y DDX47 DDX54 DDX59 DEDD DEF8 DEK DENND11 DEPDC4 DEPDC7 DERA DERL1 DERL3 DET1 DGKB DGUOK DHCR7 DHDDS DHX15 DHX32 DHX35 DIPK1A DLG1 DLG2 DLG5 DMD DMRTA1 DMRTB1 DMTF1 DMXL1 DNAH10 DNAH11 DNAI7 DNAJC15 DNAJC19 DNAJC25-GNG10 DNAJC3 DNAL4 DNMBP DNTTIP2 DOCK7 DOK1 DPCD DPF2 DPM1 DRAM2 DRC10 DRC11 DRG2 DROSHA DSCC1 DSTN DTNBP1 DTWD1 DTYMK DUS4L DUSP14 DUSP19 DUSP5 DXO DYNC1I2 DYNLRB1 DYNLT1 DYNLT2B DYNLT3 EBAG9 EBF1 EBF2 EBP EDC4 EDF1 EEF1A1 EEF1AKMT1 EEF1B2 EEF1E1 EEF2 EFCAB11 EFCAB7 EFHD1 EFL1 EFR3A EFTUD2 EHBP1 EI24 EID3 EIF1 EIF1AD EIF1AX EIF1B EIF2AK1 EIF2S1 EIF2S2 EIF2S3 EIF3E EIF3F EIF3G EIF3H EIF3I EIF3K EIF4A2 EIF4A3 EIF4B EIF4E1B EIF4G3 EIF4H EIPR1 ELAPOR2 ELAVL1 ELOA ELOB ELOVL5 ELOVL6 ELP4 EMC2 EMC3 EMC6 EMC9 EMG1 EML1 EML5 EMSY ENAH ENKD1 ENOPH1 ENTPD6 EPB41L2 EPC2 EPHX2 EPRS1 EPSTI1 ERAL1 ERBB4 ERC2 ERCC6 ERGIC2 ERGIC3 ERH ERLIN1 ERMARD ERMP1 ERO1B ERP44 ERVW-1 ESCO2 ESF1 ESPL1 ETFA ETHE1 ETNK1 ETNK2 ETS1 ETV5 ETV6 EVL EWSR1 EXOSC1 EXOSC2 EXOSC7 EXOSC9 EXT1 EZHIP FABP3 FAF2 FAHD2A FAM131C FAM149A FAM167A FAM168B FAM169A FAM174B FAM184B FAM222B FAM24B FANCF FANCL FAR1 FARP2 FASTKD1 FASTKD2 FASTKD3 FAT1 FBRS FBXL12 FBXL20 FBXL3 FBXL7 FBXO15 FBXO16 FBXO30 FBXO33 FBXO34 FBXO4 FBXO43 FBXO45 FBXO8 FBXW11 FCHO1 FDFT1 FEM1C FEN1 FER FEZ2 FGD6 FGF14 FGGY FHIT FIBCD1 FIGNL1 FJX1 FKBP3 FLII FLVCR2 FMNL2 FN1 FNDC3B FOXK2 FOXN2 FOXO3 FOXP1 FOXP4 FRAT1 FRMD4A FST FUNDC1 FXN FYN FZD3 FZD4 G3BP1 GAB1 GABARAPL2 GABBR2 GABRG3 GABRP GABRR3 GAD1 GALC GALNT13 GANC GAPDH GARIN5A GARS1 GAS7 GATB GBA2 GCC1 GCH1 GDAP1 GDAP2 GDF9 GEMIN2 GEMIN5 GEMIN8 GFM2 GGACT GGCT GGNBP2 GHDC GHITM GID8 GIGYF2 GINS1 GINS3 GIT1 GIT2 GLCCI1 GLE1 GLG1 GLMN GLOD4 GLRX2 GLRX5 GLS2 GLUD1 GLUL GLYATL1 GMDS GMFB GNA11 GNA12 GNA14 GNAI3 GNAQ GNB2 GNB5 GNG10 GNG4 GNMT GNPAT GNPDA2 GNPTG GOLPH3 GOLT1B GOSR2 GPAM GPATCH2 GPBP1L1 GPD2 GPHA2 GPHN GPR107 GPR137B GPR37 GPR63 GPT2 GPX8 GRHL1 GRIK2 GRK2 GRK3 GRM8 GRPEL1 GRSF1 GRTP1 GSKIP GSPT1 GSTM3 GTF2A1L GTF2E2 GTF2H1 GTF2H2 GTSF1 GUCD1 GXYLT2 GYG1 H2BC1 H2BC12 H4C16 HABP2 HACE1 HACL1 HARS1 HAT1 HDAC8 HDC HDGFL3 HDHD2 HEATR1 HEATR6 HECTD2 HERC2 HERC4 HERPUD1 HERPUD2 HES6 HEXB HEXIM1 HEY2 HGS HIC2 HIGD2A HIKESHI HINT1 HIPK3 HIRA HJURP HMCN1 HMGA1 HMGB3 HMGCR HNRNPA0 HNRNPA2B1 HNRNPC HNRNPD HNRNPH1 HNRNPK HNRNPM HNRNPR HOOK1 HOXA7 HSD17B4 HSDL1 HSF2BP HSF5 HSP90AA1 HSP90AB1 HSP90B1 HSPA4 HSPA5 HSPA8 HSPBAP1 HSPE1 HSPE1-MOB4 HTATIP2 HTRA2 ICA1 ICA1L ICE2 IER3IP1 IFT25 IFT74 IFT80 IFTAP IGDCC3 IGFBP1 IGFBP2 IGSF11 IL4 ILDR2 ILF3 ILRUN IMMP1L IMMP2L IMMT IMPA1 IMPDH2 INO80D INPP5F INSIG1 INTS10 INTS12 INTS15 INTS7 INTS8 INTS9 IPO11 IPO5 IQCK IQGAP1 IQGAP2 IRF6 ISCU ITGAE ITGB3BP ITIH5 ITM2C ITPR1 ITPRID2 ITSN1 ITSN2 JAGN1 JAK2 JARID2 JAZF1 JKAMP JPH3 JUP KALRN KATNA1 KATNBL1 KBTBD2 KBTBD8 KCNC2 KCNE4 KCNN2 KCTD13 KCTD2 KCTD5 KDM1A KDM1B KDM3B KDM6A KEAP1 KHDC3L KHDRBS1 KIAA1671 KIAA2013 KICS2 KIDINS220 KIF14 KIF1B KIF20A KIF20B KIF26B KIF2A KIF3A KIF4A KIF6 KIFBP KLHL12 KLHL18 KLHL32 KLHL7 KMT2B KMT2C KNTC1 KPNA3 KRI1 KRR1 KRTCAP2 KSR1 KXD1 LAD1 LAGE3 LAMP2 LAMTOR2 LAMTOR5 LAPTM4B LARP4B LCA5 LCMT1 LEPROT LGMN LHFPL2 LIG4 LIMA1 LIN28A LIPT2 LLGL2 LMBR1 LMNB2 LMO1 LOC102724159 LOC127814297 LONP2 LRIG1 LRRC1 LRRC17 LRRC3 LRRC37B LRRC40 LRRC42 LRRC47 LRRC49 LRRC8B LRRCC1 LRRK1 LSM2 LSM8 LSR LSS LTA4H LTAP1 LTBP1 LTV1 LUC7L3 LY75-CD302 LYRM4 LYST LZIC M1AP MACROD2 MAD2L2 MAGI2 MAGI3 MAGOH MAIP1 MAJIN MAML3 MAN1A1 MAN1A2 MAN2B1 MANF MAP3K13 MAP3K7 MAP3K7CL MAP4K3 MAP7D1 MAP7D2 MAPK1 MAPKAP1 MAPRE3 MARCHF2 MARCHF4 MARCHF5 MARCHF6 MARCHF7 MAST2 MAST4 MBIP MBOAT2 MCCC2 MCM10 MCM6 MCMBP MCRS1 MCTP1 MCTP2 MCTS1 MCUB MDFIC MDH1 MDM4 MEAF6 MED10 MED11 MED16 MED17 MED20 MED25 MED6 MED8 MEGF11 MEIKIN MELK MEST METRNL METTL14 METTL21A METTL23 METTL3 METTL8 MEX3C MFAP3L MFF MFN1 MGST2 MGST3 MIA2 MICU1 MIF MIF4GD MIIP MINDY2 MISO1 MITD1 MITF MIXL1 MKLN1 MKNK1 MKNK2 MKRN1 MKRN2 MLLT11 MLX MMAA MNAT1 MND1 MOB1A MOB1B MOB3A MOCOS MON2 MORF4L1 MORN2 MOSPD2 MPC2 MPG MPHOSPH9 MPP4 MPV17 MRC1 MRE11 MRM2 MRPL13 MRPL15 MRPL17 MRPL18 MRPL22 MRPL24 MRPL28 MRPL3 MRPL32 MRPL34 MRPL35 MRPL37 MRPL4 MRPL46 MRPL48 MRPL53 MRPS14 MRPS15 MRPS16 MRPS18C MRPS23 MRPS26 MRPS33 MRPS9 MRRF MSH2 MSH3 MSL3 MSR1 MSRA MSTO1 MT1E MT1H MT2A MTA3 MTARC1 MTERF3 MTF2 MTMR2 MTMR3 MTMR4 MTPAP MTPN MTRES1 MTSS1 MTSS2 MTX2 MUTYH MXD1 MYCBP MYDGF MYL12B MYL6 MYLIP MYNN MYO6 MYO9B MZT2A MZT2B N4BP2 N4BP2L2 NAA30 NAA35 NAA38 NAALAD2 NAB1 NACA NADK2 NAE1 NAF1 NAIP NANOS1 NAP1L1 NAPG NARS2 NASP NAV1 NAV2 NBPF1 NCBP2 NCKAP1 NCOA2 NCOA6 NDC1 NDFIP1 NDFIP2 NDRG1 NDUFA11 NDUFA13 NDUFA2 NDUFA6 NDUFAF1 NDUFAF2 NDUFAF4 NDUFB3 NDUFB6 NDUFB8 NDUFC1 NDUFC2 NDUFS4 NDUFS5 NEDD1 NEDD4 NEDD4L NEIL1 NEK1 NEK2 NELFA NELFB NELFE NELL1 NEMP2 NEO1 NETO1 NFE2L2 NFKBIA NFRKB NFXL1 NFYC NGLY1 NHLRC2 NHP2 NID2 NIN NIPA1 NIPAL3 NIPSNAP3A NKIRAS1 NKRF NKX6-2 NLGN1 NLRP13 NLRP9 NMD3 NME2 NME7 NMNAT3 NOAZFP NOL7 NOP10 NOP58 NPAS3 NPC2 NPM1 NPTN NR1H4 NR2C1 NRBF2 NRCAM NRDE2 NRIP3 NSD2 NSG1 NSL1 NSMCE1 NSUN2 NT5DC3 NTHL1 NTRK3 NUDCD1 NUDT11 NUDT14 NUDT15 NUDT5 NUDT6 NUMA1 NUMB NUP107 NUP133 NUP153 NUP214 NUP35 NUP37 NUP42 NUP43 NUP54 NUP85 NUP88 NUS1 NUSAP1 NXNL2 NXT2 OARD1 OAT OAZ1 OBI1 OCLN OCM OCRL ODC1 OGT OLIG1 OOEP OPTN OR4F21 OR7E24 OR8G1 OR8G3 OR8G5 ORC5 OSBPL2 OSBPL9 OSR2 OSTC OSTM1 OTUD3 OTUD6B OTULINL OXR1 OXSR1 OXT P4HA1 P4HB PABIR1 PABPC1 PABPC1L PABPN1 PABPN1L PACSIN1 PAFAH1B1 PAFAH1B3 PAGE4 PAICS PAK1 PAK2 PAM16 PAN2 PAN3 PANK1 PAPSS1 PARD3 PARG PARK7 PARL PARP12 PARP16 PARPBP PASK PATJ PAXBP1 PBX3 PCBD1 PCBP1 PCBP2 PCCA PCDH11X PCGF1 PCGF5 PCGF6 PCLO PCMTD1 PCNP PCOLCE2 PCP4L1 PCSK5 PCTP PDCD2 PDCD4 PDCD5 PDCL3 PDE8A PDE8B PDGFRL PDIA5 PDK1 PDRG1 PDS5A PDS5B PDXDC1 PDZD2 PECR PEF1 PEG10 PELI1 PELO PER2 PEX16 PEX3 PFAS PFDN1 PFDN2 PFDN4 PFDN6 PFKFB2 PFKL PFN1 PFN2 PGAP2 PGCKA1 PGK1 PGM3 PGRMC2 PHAF1 PHAX PHB1 PHB2 PHF13 PHF7 PHOSPHO2 PHPT1 PI4KB PIAS2 PICALM PICK1 PID1 PIEZO2 PIGF PIGN PIGP PIGT PIGU PIKFYVE PIP4K2A PIP5K1B PISD PITRM1 PKP2 PLAA PLAC8 PLCB1 PLD1 PLEKHA5 PLEKHA7 PLEKHB1 PLEKHB2 PLEKHG1 PLEKHH3 PLGRKT PLOD3 PLPP4 PLPP5 PLPP6 PLPPR1 PLRG1 PLXNA4 PMM2 PMS1 POFUT1 POFUT3 POGLUT2 POLA1 POLB POLD3 POLE3 POLG2 POLI POLQ POLR1B POLR1F POLR2B POLR2E POLR2F POLR2G POLR2H POLR2K POLR2M POLR3G POMP PON2 PON3 POP7 POPDC3 PPA2 PPDPF PPFIA1 PPIE PPIG PPIL1 PPIL2 PPIL3 PPM1A PPM1B PPM1D PPM1L PPP1CB PPP1CC PPP1R14C PPP1R16B PPP1R3C PPP1R3D PPP1R8 PPP2CA PPP2R2A PPP4R1 PPP4R4 PPP6C PPT1 PPTC7 PRAP1 PRC1 PRCC PRDX5 PRELID2 PREP PREPL PRIM2 PRKAB1 PRKAR2B PRKRA PRMT2 PRMT5 PROSER1 PRPF3 PRPF31 PRR14 PRR16 PSAP PSKH1 PSMA1 PSMA2 PSMA3 PSMA6 PSMA7 PSMB2 PSMB6 PSMB7 PSMD12 PSMD2 PSMD4 PSMD5 PSMD6 PSMD9 PSME1 PSME3 PSME4 PSMG1 PSMG2 PSPH PTCD3 PTEN PTGFRN PTK2B PTMA PTOV1 PTPMT1 PTPN6 PTPRK PTPRN2 PTRHD1 PUS3 PWP1 PWWP2B PXYLP1 PYGO1 QDPR QKI QRICH1 QRSL1 QSOX1 QTMAN RAB20 RAB23 RAB25 RAB28 RAB29 RAB3GAP2 RAB5IF RAB6A RABAC1 RABEP1 RABGAP1 RABGAP1L RABGEF1 RABIF RABL2A RAC1 RAD1 RAD21 RAD51AP1 RAD51C RAD51D RAD54L2 RAE1 RAI14 RALY RANGAP1 RAP1B RAPGEF1 RAPGEF2 RARB RARS2 RASA1 RBBP5 RBBP7 RBBP9 RBIS RBM15 RBM23 RBM33 RBM4 RBM42 RBM45 RBM46 RBMX RBMX2 RBPMS RBX1 RCAN1 RCAN3 RCBTB2 RDH10 RDX REEP1 RELN REPS1 RERE REST REV3L RFC1 RFC4 RFESD RFXANK RFXAP RGCC RHEB RHOA RHOG RHOT1 RIC1 RICTOR RIIAD1 RIMKLB RIMS2 RINT1 RIOK2 RIOK3 RIOX2 RIPOR2 RLIG1 RLIM RLN1 RMC1 RMDN1 RMND5A RMND5B RNASEK RNASET2 RNF111 RNF114 RNF115 RNF125 RNF126 RNF13 RNF130 RNF138 RNF14 RNF150 RNF167 RNF170 RNF181 RNF19A RNF2 RNF212 RNF216 RNF34 RNF38 RNF7 RNFT1 RNPEP RO60 ROGDI ROMO1 ROR2 RPA1 RPA2 RPA3 RPAP2 RPEL1 RPGR RPH3A RPIA RPL12 RPL13A RPL15 RPL19 RPL21 RPL22L1 RPL23 RPL24 RPL27A RPL3 RPL30 RPL31 RPL34 RPL35 RPL35A RPL36A RPL36AL RPL37 RPL39 RPL7A RPL9 RPLP1 RPLP2 RPN1 RPP30 RPS10 RPS14 RPS25 RPS26 RPS27 RPS27L RPS3 RPS4Y2 RPS6KA1 RPS7 RPS9 RPSA RRAGB RRAS2 RREB1 RRM2 RSF1 RSPO2 RSRP1 RSU1 RTKN2 RTN3 RTN4R RTRAF RTTN RUFY3 RUMY2 RUVBL1 S100PBP SAA1 SAAL1 SAE1 SALL2 SAMD12 SAMD4A SAP30 SAP30BP SAXO6 SBF2 SC5D SCAF8 SCAI SCARB2 SCCPDH SCFD1 SCLY SCML1 SCN10A SCRN3 SCYL2 SCYL3 SDF4 SDHAF3 SEC11A SEC13 SEC14L1 SEC23B SEC23IP SEC31B SEC61G SECISBP2 SEH1L SELENOH SELENOK SELENON SEMA3A SEMA3D SEMA3E SEPHS2 SEPTIN10 SEPTIN2 SERHL2 SERINC2 SERPINB8 SERTAD3 SESN1 SESTD1 SF3A2 SF3B3 SF3B4 SFRP1 SFT2D1 SGO1 SGO2 SH3GL1 SH3GLB1 SHC1 SHD SHMT2 SIAH1 SIAH2 SIMC1 SIN3A SIPA1 SIPA1L1 SIPA1L2 SIRT6 SKAP2 SKIC8 SLC12A9 SLC13A3 SLC18A2 SLC19A2 SLC1A5 SLC1A6 SLC22A2 SLC22A31 SLC25A20 SLC25A22 SLC25A39 SLC25A42 SLC25A6 SLC29A1 SLC30A5 SLC30A7 SLC33A1 SLC35A1 SLC35A5 SLC35B1 SLC35B2 SLC35C1 SLC35D2 SLC35F4 SLC35F5 SLC35G1 SLC39A10 SLC39A14 SLC3A1 SLC41A1 SLC43A3 SLC4A1AP SLC5A11 SLC68A1 SLC6A6 SLC71A1 SLC7A14 SLC7A7 SLC7A8 SLC7A9 SLC9A1 SLC9B1 SLC9D1 SLIRP SMC3 SMCO4 SMG7 SMG8 SMIM12 SMIM13 SMIM19 SMIM20 SMURF1 SMURF2 SMYD2 SMYD3 SMYD5 SNAPC1 SNRPD1 SNRPD2 SNRPE SNRPF SNRPN SNX18 SNX3 SNX4 SNX5 SOCS3 SON SORCS3 SOX30 SP2 SPAG16 SPAG6 SPATA22 SPATA6L SPCS1 SPCS2 SPDL1 SPDYC SPIN4 SPINK8 SPINT2 SPOPL SPRTN SPRYD7 SPSB1 SPTBN1 SPTLC1 SQOR SRC SREBF1 SREK1 SRM SRP54 SRP9 SRPK1 SRRM1 SRSF11 SRSF12 SSH2 SSNA1 SSR2 SSR4 SSX2IP ST13 ST7 ST7L ST8SIA1 STAG1 STAG3 STAMBP STARD3NL STARD7 STIL STK25 STK26 STK32B STK38 STMN1 STOM STOX1 STPG1 STRBP STRN4 STT3B STX16 STX17 STX3 STX8 STXBP2 STXBP6 SUB1 SUDS3 SUMO1 SUMO2 SUMO3 SUN1 SUPV3L1 SVBP SVIP SVOPL SWAP70 SWT1 SYCP2L SYCP3 SYF2 SYNJ2 SYPL1 SYT16 SYTL4 SYVN1 TAB3 TACC2 TACC3 TADA2A TAF13 TAF5 TAFA4 TALDO1 TAMM41 TANGO6 TAOK3 TAPT1 TARDBP TASOR2 TAX1BP1 TBC1D1 TBC1D14 TBC1D16 TBC1D22B TBC1D30 TBC1D31 TBCA TBCK TBL1XR1 TCAIM TCEANC TCF12 TCP11 TCTN1 TDP1 TDP2 TECTA TECTB TEN1 TENT2 TENT4B TENT5C TES TFCP2 TFDP1 TFG TGS1 THAP4 THBS4 THOC2 THOC3 THOC7 THRB TIAM1 TIFA TIMM10B TIMM21 TIMM9 TIMMDC1 TIPARP TIPE1 TKTL2 TLK2 TLN2 TM2D1 TM2D2 TM2D3 TM9SF1 TM9SF2 TMA16 TMCC1 TMCO1 TMED4 TMED5 TMEM106B TMEM108 TMEM115 TMEM128 TMEM135 TMEM143 TMEM144 TMEM147 TMEM14A TMEM168 TMEM17 TMEM170A TMEM181 TMEM185A TMEM198 TMEM200A TMEM218 TMEM230 TMEM248 TMEM256 TMEM259 TMEM260 TMEM38B TMEM50A TMEM60 TMEM64 TMEM80 TMEM97 TMOD1 TMPO TMX2 TNFRSF11B TNRC6A TOGARAM2 TOM1L2 TOMM6 TOR1A TOR2A TP53 TP53I11 TPH2 TPK1 TPM3 TPR TPRA1 TPST1 TRABD TRAF3IP2 TRAF7 TRAFD1 TRAK1 TRAPPC1 TRAPPC2L TRAPPC3 TRAPPC4 TRDMT1 TRIM28 TRIM33 TRIM35 TRIM36 TRIM59 TRIM60 TRIM62 TRIP12 TRIP4 TRMT1L TRMT44 TRMT61B TROAP TRPA1 TRPC5 TRUB1 TSC22D2 TSEN15 TSKU TSN TSNAX TSPAN12 TSPAN5 TSPAN7 TSTD1 TTC5 TTC7B TTC8 TTF1 TTK TTL TUBA1C TUBA4B TUBE1 TUBGCP3 TULP3 TUSC2 TUSC3 TXNDC11 TXNDC17 TXNDC5 TYW1 TYW3 UAP1 UBA52 UBC UBE2A UBE2D1 UBE2E3 UBE2H UBE2I UBE2K UBE2L3 UBE2N UBE2Q2 UBE2R2 UBE2T UBE2U UBE2V2 UBE2W UBE2Z UBE3A UBE3C UBE3D UBIAD1 UBL5 UBQLN1 UBR5 UBXN1 UBXN6 UBXN8 UCHL1 UCHL3 UCMA UCP2 UFC1 UFM1 UGCG UGDH UGP2 UHRF1 UIMC1 UNC119B UNC13C UNC50 UNC5C UNC93A UNG UNKL UPF1 UPP1 UPP2 UQCR10 UQCR11 UQCRC1 UQCRH URI1 USB1 USF1 USF2 USO1 USP1 USP15 USP21 USP25 USP32 USP34 USP45 USP50 USP53 USP54 USP8 USP9X UST UTP11 UXS1 UXT VAC14 VAMP4 VAMP7 VCF1 VCPIP1 VDAC1 VEZF1 VEZT VIRMA VKORC1L1 VMP1 VPS13B VPS26B VPS26C VPS35 VPS35L VPS37A VPS50 VPS72 VRK1 VTA1 VTI1A VWA8 WAC WAPL WASHC1 WASHC3 WDFY1 WDFY2 WDR11 WDR20 WDR24 WDR26 WDR35 WDR41 WDR47 WDR5 WDR55 WDR6 WDR75 WDR76 WDR89 WHRN WIPI2 WIZ WLS WRAP53 WRAP73 WRN WSB1 WWOX XPOT XRCC6 XRN1 XRN2 YAP1 YBX2 YEATS4 YES1 YIPF5 YJU2 YPEL5 YTHDF1 YWHAB YWHAH YWHAZ ZAR1 ZBED11 ZBTB10 ZBTB2 ZBTB35 ZBTB44 ZC3H7A ZC3HC1 ZCCHC17 ZCCHC7 ZCCHC9 ZDHHC1 ZDHHC20 ZDHHC7 ZDHHC9 ZFAND1 ZFAND3 ZFC3H1 ZFP64 ZFYVE19 ZFYVE21 ZHX1 ZHX3 ZMAT4 ZMIZ1 ZMPSTE24 ZNF101 ZNF142 ZNF215 ZNF22 ZNF280C ZNF326 ZNF395 ZNF407 ZNF419 ZNF449 ZNF451 ZNF461 ZNF532 ZNF558 ZNF559 ZNF561 ZNF638 ZNF654 ZNF664 ZNF677 ZNF710 ZNF738 ZNF76 ZNF77 ZNF772 ZNF84 ZNF850 ZNF93 ZNG1A ZNG1E ZNRF2 ZP3 ZP4 ZPR1 ZSCAN21 ZSCAN26 ZSCAN9 ZSWIM3 ZWILCH ZYG11B
Column: 12864_2020_6860_MOESM6_ESM.xlsx-H1_ZF_Oocyte_Specific-GeneH
Caption: by identifying them on the quantile mapping described in Fig. 3a, b (Supplementary Figure **5**)  Additional file 6: Supplementary file 5. Oocyte-specific genes that appear in the list of genes described by the quantile mapping data matrices (Fig. 3), which were summarizied in Supplementary file 2

Paper: PMC7346435 (part 1 of 3)
